Source: Rummagene, which extracts columns of genes from supplementary tables. Genes are given as human symbols even where the study used another organism, and not in the table's order.

Genes (6): POU5F1, NANOG, MYCL, GAPDH, SOX2, KLF4
Column: ijsc-18-3-301.nxml-Table_1-Gene

Paper: PMC12394077
